Paper: PMC12906189
Source: Rummagene, which extracts columns of genes from supplementary tables. Genes are given as human symbols even where the study used another organism, and not in the table's order.

Column: mmc1.docx-1-Table_S2_Primers_for_qPCR
Genes (10): PCNA LIN28B IGF2BP2 TCEAL1 MDM2 E2F5 CCND1 CDK2 MAP4K3 COL1A2
